Paper: PMC8124201
Source: Rummagene, which extracts columns of genes from supplementary tables. Genes are given as human symbols even where the study used another organism, and not in the table's order.

Column: ijms-22-04896.nxml--Antigen
Caption: by excess amount of antigens was performed before using to stain the control sections; **Table 7**  List of antigens used in pre-absorption testDβHTHNPYSOMCBVIPGALnNOS
Genes (6): GAL GRHL3 NOS1 NPY TH VIP
